Paper: PMC13555466
Gene lists read by software from the paper's tables and supplementary files (Rummagene). Names were converted to human gene symbols, whatever the organism studied; row order is not kept.

Column: mmc1.pdf-1-Unnamed_0; mmc4.pdf-7-Unnamed_0
Genes (8): ICAM1, ACTA2, PDCD1LG2, ANGPT1, CCN2, EDN1, CXCL8, DLL1

Column: mmc1.pdf-27-Unnamed_0; mmc4.pdf-33-Unnamed_0
Genes (5): CCL2, CXCL8, CXCL1, CX3CL1, IL6

Column: mmc1.pdf-32-Gene; mmc4.pdf-38-Gene
Genes (23): GUSB, STAB1, ANGPT1, TNFAIP6, GAPDH, THBS1, CD163, EDN1, CCR7, ACTA2, MRC1, IL10, CXCL8, CD86, IL1B, B2M, CCN2, CD274, TREM1, IL12A, HMOX1, PDCD1LG2, TBP

Column: mmc1.pdf-33-Biomarker; mmc4.pdf-39-Biomarker
Genes (13): CX3CL1, CCL2, CRP, COMP, CD163, MMP13, CXCL1, MMP9, TIMP1, HGF, VEGFA, MMP3, IL6

Column: mmc2.xlsx-Table_S5-mRNA
Genes (8): EDN1, ACTA2, TNFAIP6, ANGPT1, THBS1, CCN2, CXCL8, PDCD1LG2

Column: mmc3.xlsx-Sheet1-Unnamed_0
Genes (6): VEGFA, MMP3, TIMP1, HGF, MMP13, MMP9
